Paper: PMC12460303
Gene lists read by software from the paper's tables and supplementary files (Rummagene). Names were converted to human gene symbols, whatever the organism studied; row order is not kept.

Column: Table1.docx-0-Target
Genes (6): CD86, CD8A, CD4, CD163, CD68, PTPRC
